Source: Rummagene, which extracts columns of genes from supplementary tables. Genes are given as human symbols even where the study used another organism, and not in the table's order.

Genes (82): ANKH, WDR97, CCDC57, JMY, IVNS1ABP, HAVCR2, ADGRD1, GSTM1, CRIP3, DPEP2, SLC2A9, SPRYD4, MRPL14, DNAAF11, SLC5A6, FADS2, NSUN2, SNAPC1, TSC22D4, DUSP22, DARS2, DCAKD, FASN, MMEL1, RAB11FIP5, MAF1, MCM6, BTN3A2, RNASEH2A, DISP2, BASP1, CCT6A, CRAT, SLC6A12, KLHL20, GRINA, OASL, SERPINA1, WAPL, TMC4, PSMF1, NPEPPS, DARS1, ANKK1, DMWD, APH1B, SLC22A4, SLC1A4, PSRC1, TBKBP1, DMPK, GCDH, TMOD1, KRTCAP3, ZSCAN18, LIAT1, ETFDH, MCCC1, GOT2, TRIM4, VWA8, MSL1, HPD, NT5E, SLC11A1, ATRAID, RNASE3, ELF2, ZKSCAN5, OGFRL1, ARHGAP10, TMEM254, CPT2, CPSF1, KNSTRN, SLC22A5, TMEM258, KLKB1, FADS1, SLC7A6, RPLP1, ZNF107
Column: elife-81097-supp1.xlsx-SF1b-Gene_ID; elife-81097-supp1.xlsx-SF1b-Gene
Caption: an identifier in the Human Metabolome Database (HMDB) (Wishart et al., 2022) (see Methods, **Supplementary file 1a**)  Supplementary tables.a. Annotation of metabolites measured in Shin et al., 2014 with Human Metabolome Database (HMDB) identifiers. b. Significant transcript-to-metabolite causal effects (FDR 5%) identified through univariable Mendelian randomization. Both original effects (ORIGINAL) and those after excluding outliers (N_outlier) are reported. The FDR column reports the adjusted p-value used to select significant associations (FDR ≤0.05). The HMDB and PubMed columns indicate the PMID of publications reporting a link between the tested transcript and metabolite, as identified per automated literature review, with ‘1*’ indicating associations reported without referencing a specific publication. c. List of the 28 medically relevant phenotypes assessed in this study. d. Significant metabolite-to-phenotype causal effects (FDR 5%) identified through univariable metabolome-wide Mendelian randomization (MWMR). Both original effects (ORIGINAL) and those after excluding outliers (N_outlier) are reported. The FDR column reports the adjusted p-value used to select significant associations (FDR ≤0.05). e. Significant transcript-to-phenotype causal effects (FDR 5%) identified through univariable transcriptome-wide Mendelian randomization (TWMR). Both original effects (ORIGINAL) and those after excluding outliers (N_outlier) are reported. The FDR column reports the adjusted p-value used to select significant associations (FDR ≤0.05). f. Identified causal transcript-metabolite-phenotype triplets. Effect size and p-value for the transcript-to-metabolite, metabolite-to-phenotype, and transcript-to-phenotype relations among the 216 identified causal triplets, along with estimated direct and indirect effects. Rows colored in beige were identified by our automated literature review of transcript-to-metabolite pairs and were subjected to an automated literature review of the transcript-phenotype relation. The PubMed column reports the PMID of publications identified per automated literature review for the involved gene and phenotype (using the synonyms in PubMed_PHENO) after manual curation of abstracts to exclude findings in which search terms were used in an erroneous context. g. Metabolites integrating the effect of multiple transcripts. Twelve metabolites integrate the effect of multiple transcripts to in turn influence one or several phenotypes. Transcripts in bold in the same color are encoded by genes in close genomic proximity

Genes (37): OASL, DUSP22, FADS2, ANKH, TMEM258, JMY, CRAT, SLC11A1, MRPL14, RNASEH2A, RAB11FIP5, SLC22A5, DPEP2, DISP2, SLC7A6, FADS1, SLC6A12, PSRC1, DNAAF11, MCM6, CCT6A, CPT2, TMEM254, GCDH, TRIM4, SPRYD4, HPD, APH1B, TBKBP1, MMEL1, CRIP3, NPEPPS, KNSTRN, TMC4, SLC22A4, DARS1, GSTM1
Column: elife-81097-supp1.xlsx-SF1f-Gene; elife-81097-fig2-data1.xlsx-Sheet1-Gene_ID

Paper: PMC9998083
